Paper: PMC9724367
Gene lists read by software from the paper's tables and supplementary files (Rummagene). Names were converted to human gene symbols, whatever the organism studied; row order is not kept.

Column: 12890_2022_2184_MOESM1_ESM.doc-0-ID
Caption: Supplementary Material 1
Genes (10): AGTR2, CX3CR1, CXCR1, CXCR2, FPR2, GPR17, IL6, MCHR1, PIK3R2, RLN3

Column: 12890_2022_2184_MOESM1_ESM.doc-1-Symbol
Caption: Supplementary Material 1
Genes (26): ADRB2, ANGPT1, CD19, CTLA4, CTSG, CX3CR1, FGF14, FGFR2, IL11, IL1A, IL33, IL5RA, IL7R, INHA, LILRB3, MC1R, ROBO2, RXFP1, SEMA3A, TEK, TLR4, TLR8, TNFRSF13C, TNFRSF17, TSLP, VTN
